Source: Rummagene, which extracts columns of genes from supplementary tables. Genes are given as human symbols even where the study used another organism, and not in the table's order.

Genes (1518): PRKCA RSRC1 L3MBTL1 F8 HYPK FRAS1 TRIAP1 SV2C NF1 PIM1 ZAP70 SLA2 SGCZ FANCC ADRA1B FURIN PATE1 TMTC4 CRYAB WWOX RAD23B THSD7B NDST4 ERC1 RPS27 MGAT4C ITGA5 OR2J3 MXD1 HCRTR2 MAP3K20 DNAJC1 ENTPD1 SLIT2 DOCK3 APBB2 SPAG17 AGO1 ZCCHC7 MCC PRKCH POLR1E PPIL2 PRDX6 GRID2 GP6 UGT1A3 GRIK1 ACE2 AFF2 DDOST RPL18A GCM1 LHFPL3 TLR4 MMP1 MEF2C PYCR2 WLS PSTPIP1 THUMPD1 COL6A1 SACK1D CDAN1 CCDC178 HOMER3 ME1 ITGA1 MECOM RORA COXFA4 RPL4 CYB5R4 PRNP ZNF536 MPPED2 FAIM UQCRB IGFBP2 FRMPD4 RPL35 CPED1 SHROOM2 MMD COL15A1 ALCAM GPC6 GABRB2 LDB2 DOCK1 ULK4 ABHD18 NFIB IL1RAPL2 PRSS35 NAALADL2 ZC3HAV1 FRMD5 STK25 LMBR1 ARHGAP15 CHST11 GABRG1 ARHGAP24 OR13F1 BAZ2B PEX16 RNLS SERPINB4 TMEM158 VIM CHD3 HERC1 TMEM125 PANX3 COL24A1 DOCK5 TAGLN2 MEGF11 SOX6 DSCAM NTNG1 ACOXL CTLA4 CHORDC1 SOX14 SEMA6D NIPSNAP3A CPNE3 CD38 STK32B TMEFF1 PARD3 KIF6 MPP7 GDI2 RELN RWDD2A FAM135A DOCK4 RPLP1 NUCLEOLIN CHRDL1 TTC39B RBM7 NR3C2 SLX4IP OR6C65 AIG1 PPT1 CCL3 PGM3 GRIN2B TMEM117 ZNF697 RNF19B FAU MAPK10 ANK3 PHLDB3 MRPS28 SRPRB RARA PCDHA2 ALK SERPINB3 IRF7 TRPM7 GRIA2 PLCH1 ANXA5 KCND2 PABPC1 ASAP1 PIEZO2 LTB ENOX1 RBFOX2 LPCAT4 SRBD1 GABRB1 MAP7D1 ROBO2 RNF214 KIF26A CCL4 FXYD5 WDR17 STAC BEST1 TSHZ2 CLEC4E CCDC141 TOR3A ANKRD31 BTBD3 CKB FBXL7 SEMA5A POLE3 PSMB6 PDE11A UBE3D PPM1G PNISR B3GALT1 UTRN MACROD2 LOXL3 SRSF6 PRKDC ACACA PIK3C2G SP140L LUZP2 ADK PPP3CB KCTD8 RAVER2 MAST2 COL14A1 PDE1A USH2A ATP11C KCNIP1 OPHN1 RPS4X RALYL PTBP1 ZNF407 EMP3 LYST CYP2B6 PSMB2 RABAC1 HOPX DOK6 FILIP1L CD27 PCSK2 GPHN TNFAIP2 FAXC RPL37 AOAH BRIP1 SMAD2 COXFA4L3 PCLO SGCD CALN1 SFI1 SYT9 LRRC24 SLC2A1 KHNYN EMP1 TBCC ADCY8 NPTXR TMEM268 MTO1 KCNA4 FBXO33 DGKA BTBD9 DEFB125 TEX11 KIF5B RBP2 CDKN2A CASP3 MAD1L1 GALNT18 RIT2 CHST9 EDIL3 FHOD3 PHEX RGS11 NRP2 RIMBP2 MCF2 NT5E KHDRBS3 STX6 FGF12 SALL1 NFYC SV2B ABLIM1 DCLK1 TNP1 FGF13 HERC6 SLC35D4 PGR HMGB3 ARHGAP26 ARHGAP39 NRXN1 TGFBR1 MT-ND3 CDH12 AKAP13 IL10RA ABHD14A GNB1 SORCS3 DCC TP53INP1 SCHIP1 SLC28A2 ARG2 NINJ1 MNAT1 OXR1 RPL14 INTS15 CNTNAP5 MED12L TMTC2 AKIRIN2 RYR3 SLC26A7 VWC2 NCOA1 NALF1 RBMS1 SBF2 SOCS3 LDLRAD3 GABRG3 RBKS GCM2 TEX10 PRKAA2 HSD17B12 RASGRF1 ALG6 NXPH1 SH3BGRL2 GPR45 DOCK2 CPA5 EPB41L4B APP AK5 TMEM259 ZNF560 EIF3B SH3BGRL3 PDE1C INPP5B KMT2D AKAP9 CPD MCM2 PKHD1L1 RPL17 PEX10 PTP4A3 PDP1 INVS RBM3 BDKRB2 BRINP1 CXADR FUT9 SLC8A3 MSL2 MAN2A1 ARHGAP10 NLK ASIC2 NELL1 HIPK1 SLC35F4 MARVELD3 CTTNBP2 ST7 TDG PPFIBP1 KCNQ1 TBC1D32 SOX5 PALLD SPTLC3 AHNAK UHMK1 MAN2B1 GBE1 MKRN2 KLF12 CREB5 CA10 CARD19 KALRN PSIP1 SASH1 PEX5L PCDHA4 PDK1 OPCML ANKS1B MKNK1 ADAM22 PDCD1 RAPGEF4 IFNGR1 VWA8 PTPRG PDSS2 NALCN GFRAL UBR3 UBTFL1 NDRG1 DACH1 GXYLT1 CLEC14A AK1 CTNNA1 PLSCR1 TTBK2 MID1 REL CMTM7 PTBP3 TENM1 DPP10 TNK1 SUB1 TLR2 CARMIL3 TEAD1 DPYD SYNPR DES PCCA SERPINB11 TRAK2 NCOA7 SHC3 FYN CNN2 IKZF3 EBF2 MALRD1 DYNLT2B SPECC1 PDZD2 TSPAN13 CX3CL1 PLCB4 GRK6 NHSL2 FMR1 NPC2 RPS23 DUSP11 GRID1 CNTN4 ITPA ZFAT ASB18 HUWE1 KCNIP4 LCLAT1 ARHGDIG UBE2E2 YRDC UGT1A1 NUTM1 IQCF5 SNX12 CCNC JUN IVNS1ABP WNT5B FHIT NCBP2 MEGF9 PCDHA6 IBTK SH2D2A RPL36A SRSF10 BMP3 DLG2 NSMAF NID1 ADGRL3 PPAT CDH18 PDE7B KLF3 ENTPD7 C9orf43 SPOCK1 MAMDC2 CDKN1A FBXO28 LAPTM4A DLC1 CD207 ROBO1 DLK1 CTRC CNTNAP4 PLIN2 RAD51B TMEM132C ENOX2 IL1R1 DUSP4 OR13C8 PCDH11X PDE3A CALM2 CACNA1B ARFGAP2 SAMD4B PRKD1 RALGPS1 HNRNPF ECM1 NEB SLC12A1 PLSCR5 B9D1 ADSS2 BMPR1B RFX3 SLC44A5 LY6E SLCO3A1 CELA2A SEMA3A SHROOM3 MAP3K7 UPF2 HDAC9 MYL6 KLHL1 PBX3 CDKAL1 RBL2 WNT6 SLC44A1 CNBD1 FMNL2 CHM NYNRIN ACTN2 ATG4C SPRR1B SCN8A ANGPT1 EDA KYNU RPL38 PDLIM5 SLA SH3BP5 RPS9 RBPJ LIMCH1 PDE8B KSR2 FBXL4 CACNA1C UNC5D AHCY HMGB4 KIAA1217 EPS8 PRUNE2 CDH8 CBFB HDX MRPL37 PLXDC2 FLT1 PHLDB2 FRMD4B MROH2A PIGK ELMO1 SYT1 KANK4 ATP5PO PLCE1 IRF4 FRMD4A CHSY3 PTPRT KIAA1328 SLF1 FOXP2 HMCN1 ATF3 GPR183 TTC28 STARD13 PODXL AGBL1 CTSD ST3GAL1 AR MBD5 SNTG1 FGD4 DYM MORC1 SAMSN1 RPL6 SMAD3 ATXN1 MGAT5 SRSF9 CFAP57 PRKAB2 RNF150 PRLR NIPAL4 EIF3A DCDC1 LRRIQ1 PPFIA2 SLC4A4 FOXP1 NTN1 NRXN3 YOD1 C8A GUCA2B G0S2 PPM1H DLGAP1 PHF8 LMBRD1 LRRFIP2 CADPS EPS15 OR6X1 MMP16 LARGE1 DRAM2 DNAH11 TENM3 SOBP MEGF8 LURAP1L GP5 ARPC5 C1orf94 BST2 ZMAT4 OR1M1 DDX46 GABRB3 CYLC2 NRG3 COL4A5 ARHGAP6 ZDHHC21 RYR2 CPQ DACH2 OAZ1 GDF6 ICE2 ADAMTS6 RARG PLAA SACK1B SLC25A21 FOSL2 TSPAN32 EOMES INHBA HNRNPDL CACHD1 RPS12 CNGB3 NDUFAF6 RPL29 KCNH7 DHRS3 C8B AAK1 PDHB WDR49 TRAPPC9 PCDHA5 POLR2L PLAT EIF2AK3 TJP1 SMARCA5 PTPRM FAM120C CDK5R2 TMEM178B RAP1GAP2 DIAPH2 SPATA19 AJAP1 GHSR SLC29A4 CNTN6 HPSE2 CLYBL CCDC80 EBI3 CD72 SBF1 CASK GRIN2A A4GNT RPL7A MAPK8IP3 HIF1AN LCOR HMGCLL1 RPL23 SNAPC3 TFAP2B DCAF10 GALNT13 CD3E FOXN2 SUPT3H ADAMTS17 AGFG1 MRPL33 ELL NDFIP2 PTP4A2 NKAIN2 ZNF317 POLE FABP7 ITGAV NOPCHAP1 DPH6 NR4A3 MAGI3 SLC25A13 CNTN1 TRAM1 RPL26 PENK GPR63 PPP1R9A PIGZ CDH13 TRPC5 SLIT3 FILIP1 UPP2 RPS21 NCAM2 DDIT4 ADORA2A APBA2 CCDC17 RPS24 LRP1 ZC3H12B DGKZ NFE2L1 CEP128 CTNNA3 SORL1 IGSF21 RPL35A SLC7A11 ACSS3 KRTCAP2 MPDZ L3MBTL4 ARSB NHSL1 NEBL SYT16 NBEA ARAP2 SAMD4A TRHDE RPLP2 ROCK1 VPS4A KLF13 PCDH7 SAMD12 TSPEAR ST6GALNAC3 ACP2 VTI1B TMEM163 FUT1 TYRP1 RBFOX3 HS6ST2 CDH19 MIPOL1 IRAK1BP1 WDPCP THRB RPL24 EPHA5 ZFHX4 LMO3 CHL1 OR10S1 HYDIN ESRRG TBX20 SMG6 OR8B3 LINGO2 WDR89 CD28 CCDC27 FGF14 CYP4A22 ZNF541 YPEL2 CD226 RGS6 YES1 LRRC4C DISC1 HTR2C NAT10 DOCK11 IL4R ANKRD28 CEP112 KLHL32 VPS8 YBX1 TATDN2 KLF8 UBA52 TNNI3K RPL10 LEPROT FREM1 KATNIP POU3F2 TNFRSF18 RIPK2 AKAP8L MTMR1 KIAA0825 WDR7 GRIA3 PTK2 INPP4B ST6GALNAC5 NCBP1 LHFPL2 OSBPL6 OR10G9 ID2 OR52H1 FRMD3 RNF157 TAL2 CAMK1D VAMP7 WDR82 GZMK IFNAR1 ITIH5 SP140 RPS29 SSBP1 QTMAN TPBG PPP3CC GAD2 MAML3 APBA1 IPMK ME2 TRPS1 EML5 AGBL4 LRRTM4 CWC27 BTG1 NDST3 SVEP1 SERPINB10 BCL2L1 FAF2 SORCS1 MMP12 DIP2C OPRM1 CDC50A TNFSF13 RAB2A SOCS6 KANK1 MYT1L PGAM2 ABCA1 ALDOA ACSS2 VAV3 CNTN5 VTI1A CAV2 UGGT2 NPAS3 ESD VWC2L PDCD6IP RGCC TIAM2 PWWP2B B3GALNT1 STK32A GML LGALS3 CEP126 SLC8A1 ALPG TOX MYSM1 TRAM2 YTHDF2 CACNA2D1 EXOC6B EPB41L5 BANK1 ABCA13 CHCHD10 DOCK9 PCDHA3 DDX10 TGFBRAP1 B4GALNT1 MRPS18C DPP6 POP5 RBM47 RPS28 CHN2 PCDHA10 TCAIM PTPRCAP FREY1 PPP1R1C SSH2 DDX21 IL13 ENTREP2 STRBP DIAPH3 RAPGEF2 CHCHD6 GRIP1 SDK1 EGR2 OR10J1 ARL5A MCTP1 RPL23A DLAT DENND1A HS6ST3 DCUN1D3 FAM168B LGSN ERP44 CENPP FMN1 ITGA8 GRIK2 MTAP GPC5 NEK1 RASEF CCT4 HILPDA SPOCK3 TBC1D2B FRMPD1 CACNB2 SP110 CELF2 KLHL36 LMNA CD53 ARHGEF10L PCSK5 COL25A1 VPS13B STAG2 RPS11 EPHA6 CSGALNACT1 ATP6V0A2 CNKSR2 NRIP1 PACSIN3 IFNA4 CDS2 SNRNP35 CPS1 LPAR1 PACRG EMB NDUFAF4 MT-CYB KIZ GRM5 DGKB A1BG ZNF618 ZNF609 PPBP ORC3 EFNA5 PLD1 PRKG1 CIAPIN1 RBMS3 GRIA1 NUPR1 MAGI2 BLVRB EPHB1 ATP6V1G1 PPM1E DDI2 TMTC3 NR4A2 CALCRL KCNT2 CDCA8 KIF13A CD160 TMCO2 DMRTA1 RPL37A RILPL2 KLF10 MYF6 EHBP1 LAG3 PGAP1 RPS27A ATP8A2 RALGAPA2 GRM3 EXOSC2 HIF1A PRICKLE2 SLC31A2 MAOB PAK3 ZFHX3 LGR5 RPS25 STK3 PKP4 GAS7 BNIP3 CCL5 CBLB PTPN22 SNAP91 RPS19 PRKCB TENM4 ANO4 HDAC7 ICAM1 KCNH5 TRPC6 FAF1 PCDH15 TNF SLC24A3 IMMP2L CHRNA7 HACD1 CAB39 MSS51 NAV3 ATRNL1 FSTL5 COX5A BCAS3 ELFN2 MSI2 CHRM3 CACNA1D PHTF2 ORM2 RDH11 PPP2R2B NLGN1 TOMM7 RAB27A IFT80 BAAT ADGRB3 NF2 CDK5RAP2 TENM2 ITPR2 TIPE2 COPS3 IL21R PCDHA9 GNG11 KCNQ3 EQTN SLC2A13 HS3ST4 TMC1 RIMS2 ZNF622 EXOC4 LDLRAD4 ARHGAP5 BRI3 MEGF10 LEPR SIDT2 ZDHHC14 OR7G2 CHD9 CADM2 STK39 PLCB1 PDIA4 SEMA3D ARHGEF9 GNG10 TTC7B SLC22A15 CERS4 NABP1 ITGB1 RGS1 CNTN3 HSPA13 CSMD3 ROM1 SH3RF1 NAV2 FBXW12 F11R ASCC3 TANGO6 TMEM135 CYP4B1 RPS20 PRKCE GAB2 DBNL MAGI1 EHHADH EPHA3 VCP CCND2 OSBPL3 HNRNPA1 ARL4C SH2D1A CADPS2 CATSPERB IL1B DYNLL1 PTPRS RAB3C POLA1 RABGAP1L ITSN1 ST3GAL3 SLC4A10 IKZF2 TNFSF9 SMIM1 COL27A1 TMSB10 ACAA1 AUTS2 RORB RGS16 CERS6 IGF1R CRIM1 CMSS1 ARL15 TSPAN7 ZBBX CEP41 PLXNA4 GABARAP PARD3B TRDN REV1 KLF2 RBFOX1 KCNH8 FSTL4 NRG1 TG SMARCE1 PDZRN3 PIK3R1 SHROOM4 GNAQ CHAF1B BRWD3 ZNF804B ANO3 SLC12A9 NCOA2 CLEC4D TTC27 GRM8 STC2 LRRC8B TRPM3 ERH RDH12 PTPRN2 HAVCR2 GALNTL6 GPC4 SENP6 PRDM2 CTNND2 KCNC2 CACNA2D3 SEMA3E C11orf87 GLIS3 AGMO HAGH KCNJ6 CDH11 PHF21A GPR158 C12orf57 CNTLN TANC2 ADAM12 SPTB XRCC4 GBP2 SMARCAD1 WNK3 MAP3K5 TTLL5 PHKA1 ADARB2 AFDN NPR2 MDFIC RPE SPEF2 ZNF521 STXBP6 C2orf80 NCKAP5 DLGAP2 UNC5C ADGRV1 STXBP5L PRG4 MEF2A RTTN RHOB PDIA3 BTRC CSMD1 PDPN SLC24A2 ATP6V1E1 GLRA2 GPR65 LGALS1 CDK14 NUDCD3 TCF4 RPS5 STPG2 SORCS2 NOL4 RPS14 PTPN2 IRS2 SLC2A3 TLE1 PTPRO NPTN UNC79 LAMA2 LRRC7 MYO3B NUPR2 ZBTB20 EIF2S1 SIL1 NSUN3 NHS ADAMTSL3 OTUD7A PTPRK ASIP CTNNA2 MBP GREM2 PPARGC1A ALPI MT-ND4 SPATA16 IL1RAPL1 ELP4 PJA1 AQP7 OR8B2 BLTP1 RPL36 VAPA SLFNL1 CDK6 KCNAB1 VSTM2A PHACTR2 ITM2A DKKL1 BLOC1S4 ASB3 ERC2 GMDS PARP8 MBOAT2 SUGCT PPM1L MT-ND1 ABCB9 KLF6 STK17B CYP4A11 ARB2A UPP1 JAZF1 RASGEF1B HK2 NCALD GPM6B TYSND1 IL1RN SON RPS6KA5 NIPSNAP3B OR56A3 IL7R CXCL3 MAP7 NUCB2 CLASP1 RNF111 BCKDHB COL4A6 CDKL5 THYN1 SCNN1A TNFRSF1B TMEM132D TMEM232 DRG1 MYO1D TMCC1 FHL1 PSCA ATG10 IRAG2 DCAF12 KAZN TTK HERC4 PIK3CB ALAD PCDH9 POR RNF20 SLPI CCDC7 UBE2L6 DYNC1I1 SYNGR1 B3GAT1 RPL27 PLEKHG1 TBC1D5 SLC16A2 RPL19 NSMCE2 IER5 CIRBP AKAP6 KCNN2 EFHC2 XPA KDR MET HSFY2 TPM2 CUBN USP9Y PHACTR1 MAP4K1 XRCC5 AFG2A S100A10 TMCC3 SERPINE2 MIER1 LYPD6 KCNMA1 MYB CYBA IQSEC1 PBXIP1 PSD3 CCSER1 GRM7 GPC3 CRYZL1 ZNF462 ZFPM2 RNF11 CSMD2 ERBB4 KCNAB2 RAB3IL1 CDK2AP2 UBE2U FARS2 SYNE1 SFMBT2 ADAMTS2 VPS41 ZNF385B KDM4C GRM1 PTPRR OLA1 CAPG GPR37 EPHA7 SYNE2 PAPPA TNFRSF14 C19orf81 POLR2I CFAP107 B2M RPL13 SRGAP1 ZNF292 CRISPLD1 LTBP1 TBX18 CYP2J2 RUNX2 RAP1A CXCL2 C1orf54 MAST4 SDC3 SLC10A7 PLSCR4 LILRB4 EBF1 PHF3 PAPSS2 NEGR1 CD7 SGPP2 MYO16 ROR1 KIAA0040 SPAG16 SMAP2 HIVEP2 RPS16 PPP2R2D IQCJ IL33 CAMKMT ANO2 RPS15 ITGA4 SH3KBP1 THOC2 LPP SMYD3 MAGEB18 CDC42BPA PDE5A LY9 SOCS1 FHL5
Column: Table_2.xlsx-TopK_output_tissueAccumulation-TopK_geo_mean
Caption: the underlying space. The rank aggregated output from the TopKLists geometric analysis is in **Supplemental Table S2**  The rank aggregated output from the TopKLists geometric analysis in descending order of selection strength  Click here for additional data file

Genes (1294): PTPRG SEMA6D SLC28A2 BLOC1S4 PEX10 ANXA5 DDI2 CDS2 CTLA4 F11R SLC24A3 UNC5C SLA2 NOL4 CD28 APBA1 GRM5 LOXL3 SH3BP5 NDST3 PAK3 HK2 PSMB2 CXADR PYCR2 ANKRD28 FILIP1 KCNQ1 RPS16 EPHB1 MTAP SRSF10 CDKN2A CTNNA1 PPM1H KIZ DDX10 GRIN2B TRHDE HSPA13 KIAA1217 LAPTM4A RBKS GRIN2A ANO4 POR ADK MAP7D1 RWDD2A EDIL3 ROR1 AQP7 PEX16 PCSK2 WNT6 NAV3 MAOB NCKAP5 PCDH11X OAZ1 RPS21 DACH2 PALLD FAM120C SVEP1 MXD1 GPR63 C12orf57 ITPA SPAG17 APP PCDHA2 RPS25 UQCRB TMEM268 IL21R PARP8 IKZF3 B2M TGFBRAP1 OPRM1 NID1 ADAM22 SORCS3 OR10S1 DGKZ CDKAL1 TGFBR1 NEB TOR3A PRKAB2 CDK5R2 NRXN1 CREB5 ASIC2 PCSK5 CDCA8 CHRNA7 PIGZ LARGE1 SLC44A5 GCM1 IGF1R ZFHX3 DOCK2 RPS12 PRDM2 RAB27A COL24A1 ADAMTS17 TMEM158 LRRC4C RNF157 SPEF2 CHST9 ADCY8 TMTC4 NCAM2 CD53 DUSP11 LHFPL3 DSCAM KRTCAP2 PLAA RASEF RPL7A PACRG FOSL2 TLR2 KCTD8 PWWP2B TTC28 OR13C8 RPL37 DUSP4 C9orf43 CDK6 FANCC EXOSC2 APBA2 PRNP NAALADL2 KIF6 NDRG1 SOX14 TTC39B B9D1 NPTN WNT5B KCNIP4 RPE TIAM2 SPOCK3 RNF20 RPL26 INPP5B CDKL5 WDR89 LRRIQ1 CBFB RPS27A NSMAF MSL2 WDPCP RPS5 CDH11 SMARCA5 PAPSS2 TNNI3K HERC4 FRMD4B SLC22A15 SMAD2 WDR7 SOX5 NF2 CYP4A22 GZMK MROH2A HNRNPDL CHST11 SERPINE2 PCLO SPRR1B CACNA1B GPC6 TTBK2 GRIK1 RPS14 MYL6 RIT2 VPS4A MAD1L1 PHEX GBP2 HIF1AN FLT1 COL15A1 KSR2 HTR2C RPL19 RELN CHD3 KCNAB1 OR10J1 SUGCT SLC29A4 POLR1E CEP126 CTNNA3 DDX46 MAP3K5 COXFA4L3 EBF2 PTP4A3 KCNT2 NEK1 RSRC1 SBF1 DCAF12 INTS15 CEP41 IL1RAPL1 GAD2 MAGEB18 DISC1 RGS16 DPH6 DCLK1 TYRP1 KANK1 KALRN CAPG MSS51 ABCA1 PAPPA HS6ST2 SH3KBP1 SERPINB10 USP9Y IL1R1 ORC3 SH3BGRL3 FAXC PPP1R9A THUMPD1 PDE8B TAGLN2 CMSS1 STK32B TNFSF9 TRPC5 FRMPD1 HERC1 FAM168B SSH2 AJAP1 KLHL1 PLD1 GRID2 MEGF10 ME2 WDR49 KATNIP HNRNPA1 PNISR EQTN SERPINB11 CD7 SEMA3E LGSN ARG2 VTI1B SPTB MT-ND4 YBX1 SV2C CERS4 SCHIP1 CHCHD6 TRPM7 BTBD9 FMR1 HCRTR2 LDLRAD4 CPD CHAF1B TMEM135 F8 EHBP1 CLEC4D MARVELD3 PHF8 RPL36 CSMD2 CDKN1A LTBP1 AGBL4 LYST C8B MAST4 MCTP1 OR52H1 NIPSNAP3A C2orf80 PLCH1 HMGCLL1 NALCN ROM1 RBM3 NR4A2 TLE1 WLS RARG ITM2A GRM7 MAGI3 TBC1D5 SH3RF1 MIER1 DPP6 NRG3 HAVCR2 IL33 DOCK11 ITGAV VSTM2A RPL23 PEX5L RAB3C YES1 PLCE1 CHN2 PLSCR1 ADRA1B AFDN SENP6 NUCLEOLIN SYNGR1 PLEKHG1 UHMK1 NDUFAF6 EIF3B ADAMTS6 PPP2R2B VCP SEMA3D LCOR RAB2A ZFAT ELP4 ASB18 RPS9 RPL18A SAMD4B KCNMA1 MPPED2 XRCC5 DOCK3 SPOCK1 TEX10 CHRM3 YOD1 FUT1 ENTREP2 NTN1 TNFRSF14 AKAP8L AKAP6 ARSB SLPI IRAG2 SP110 SFMBT2 GLRA2 PHACTR2 ZNF385B NYNRIN RAVER2 TEX11 KIAA0825 KLF10 ACP2 RPLP1 ZDHHC14 ELL TBC1D32 DYNLL1 PDIA3 HYPK TNFRSF1B IQSEC1 TBX20 ENOX1 TTC7B RAP1A B4GALNT1 SNRNP35 AHCY YPEL2 SLFNL1 AGBL1 FHOD3 HPSE2 NUPR1 OR10G9 BLTP1 PCDHA6 TMEM259 DOCK9 EIF2AK3 CYB5R4 GML MAST2 PCCA IRF7 KIAA0040 WDR82 ITGA8 PATE1 LHFPL2 HOMER3 HMGB4 SNTG1 EOMES CIRBP COL6A1 GPR37 CHORDC1 PSIP1 EPHA5 CEP128 GNG10 BRI3 PCDH15 ADARB2 CDK14 GAS7 MTMR1 TP53INP1 INPP4B LPAR1 POU3F2 CLYBL MAP3K20 CCDC141 NRG1 KLF12 ALAD MAPK8IP3 RPS24 RPL27 L3MBTL1 ATP6V1E1 ITGA1 BDKRB2 MAMDC2 FMNL2 SIL1 NINJ1 RIMBP2 ST3GAL3 CNGB3 OR7G2 ANO3 COL4A6 RPL24 CDH19 PPT1 PDSS2 NDUFAF4 GCM2 NAT10 SNAP91 GNB1 SCNN1A SRSF6 SHROOM2 ABHD14A IFT80 GALNTL6 GDI2 BNIP3 MKRN2 ADGRL3 RDH12 NALF1 BMP3 STXBP5L TMEM125 EMB GXYLT1 ZNF622 RPS11 XRCC4 DGKA SRSF9 SACK1D NCBP1 CCL5 ITGA5 CDK2AP2 EPHA7 THRB ATP6V0A2 CACNA2D1 FHL5 PIK3C2G CALM2 SACK1B CPQ SLC26A7 ASCC3 PCDH7 UTRN COXFA4 DEFB125 HUWE1 DYM DLK1 SAMD4A RPL4 NUDCD3 G0S2 CDAN1 CAMKMT GBE1 CCT4 GRM1 TPM2 RILPL2 CPA5 RPS4X MAP7 SH2D1A STC2 SYT9 VAPA MAML3 SHROOM4 MET THYN1 UGT1A1 CSGALNACT1 PCDHA10 KIF13A HSD17B12 PHF21A ALDOA TMCC3 RAD23B RPL29 FHL1 HAGH NCOA7 REL ARHGAP39 TANGO6 DYNLT2B SLC12A9 HDAC9 LILRB4 MT-ND3 PPP3CB FBXL4 TMEM178B LGALS1 CHM DMRTA1 RGCC GPC3 EDA PRSS35 UBE2U SRGAP1 DYNC1I1 NRP2 AKAP9 ASAP1 LY6E NIPAL4 NHSL2 TCF4 A1BG CD27 NUCB2 PIGK ERBB4 ICAM1 DCAF10 RHOB RBL2 NXPH1 CADPS CATSPERB MAGI1 ZNF521 ADGRB3 SAMSN1 DDX21 MACROD2 ARL4C DES CAB39 PRKD1 APBB2 NAV2 NBEA OSBPL6 MAN2B1 PHLDB2 ADORA2A NPTXR PPM1L PDZRN3 PPBP TLR4 SMIM1 MRPL33 RNLS VPS13B PCDHA3 PLIN2 DRAM2 AIG1 KCNH7 KHNYN CCL4 CCSER1 TRPC6 FSTL5 TNFSF13 UBE3D STARD13 CHD9 OR1M1 MEF2A ALG6 TBC1D2B TENM1 HS3ST4 ARHGEF10L KDM4C SYNE2 SH3BGRL2 CD226 OR13F1 ATG4C RPLP2 TSPEAR TPBG VPS8 PDK1 AR RNF214 TMCC1 PSMB6 EIF3A RALGAPA2 SLIT2 MBD5 TTLL5 FAIM PRG4 PLXNA4 KLF3 EML5 SON KMT2D LMBR1 CXCL3 PRUNE2 ACTN2 CASP3 PRICKLE2 FAU CYP2J2 TNK1 PIEZO2 CYP2B6 RUNX2 GPC4 SV2B ACOXL ABCA13 LURAP1L LRRC7 RASGEF1B C11orf87 KLHL36 ARL5A RBP2 ICE2 MAPK10 HERC6 VWC2L CYLC2 MGAT4C AGO1 B3GAT1 RPS29 WDR17 FREY1 POLE3 NPC2 TBX18 PRKCE FSTL4 DCDC1 SHROOM3 ITGB1 RPS6KA5 RBFOX3 B3GALNT1 BTRC CRYAB PGAM2 NDST4 VWC2 PDHB IQCJ RBM7 FRMD5 XPA RNF19B RBPJ FXYD5 PDPN CACNA2D3 SLC2A1 DIAPH3 RTTN BLVRB CLEC14A GRIA1 CXCL2 LAG3 CTRC RBMS1 HIVEP2 RPL6 NR3C2 SHC3 PTBP3 MT-ND1 SMARCAD1 PODXL ATP11C PTPN2 SLC24A2 SLC35D4 BEST1 JAZF1 CACNA1C EMP3 REV1 ANK3 CCDC80 GALNT13 TANC2 SASH1 LEPR ELFN2 CENPP ZC3H12B PHACTR1 SOBP RPS15 MECOM CSMD1 IL10RA GFRAL KLF2 NUTM1 GP6 CACNB2 MAP4K1 LPCAT4 BCL2L1 POP5 CDC42BPA CD3E RPL17 TCAIM ZNF541 PGAP1 SPATA19 SLC25A21 RBMS3 DBNL SMARCE1 AGFG1 RAPGEF4 IVNS1ABP SYT16 ID2 LGALS3 TMEM132C BTBD3 ABHD18 DACH1 RYR2 SNX12 ZFHX4 PPARGC1A TNFRSF18 PSD3 ANO2 SRPRB ZNF407 MMD CWC27 AKIRIN2 TMCO2 MDFIC ANKRD31 CELA2A GDF6 PTBP1 RPL38 SLC4A10 COPS3 SLA CMTM7 EBI3 NLK PDP1 CNTNAP4 PCDHA4 TAL2 RYR3 UNC5D GPR45 SDK1 CD72 MRPS18C ECM1 ATF3 ST6GALNAC3 RALYL RNF150 CRIM1 SSBP1 TENM3 MTO1 TSHZ2 HMGB3 PGM3 DENND1A VPS41 CCDC178 CDK5RAP2 RGS1 FMN1 ARHGDIG RPS28 S100A10 OR56A3 UPP1 LRRTM4 ADGRV1 IL1RN CTSD BMPR1B TFAP2B CFAP107 EFNA5 SLF1 ZNF317 PRKCH TBCC KANK4 PANX3 GABRG1 PTPRN2 CX3CL1 AGMO RBFOX1 TMEM163 OR6C65 GUCA2B LINGO2 ADAM12 SORCS1 RPL23A NUPR2 LRRFIP2 ENTPD1 OPCML MEGF11 HMCN1 TRDN TYSND1 ALCAM TRAK2 LYPD6 DHRS3 SMAP2 EPS8 LTB UBE2L6 LEPROT CNBD1 MNAT1 YRDC PIK3CB MRPL37 PBXIP1 ATP6V1G1 NHS CDH8 CAV2 SLC10A7 SORL1 COX5A DKKL1 MCC THOC2 LRRC24 GABRB2 CCL3 ITIH5 RBM47 SUPT3H RAD51B AK1 LRRC8B HNRNPF MYO1D TMTC2 IGFBP2 GPM6B CD207 NCBP2 CEP112 SYNPR OR2J3 STK17B TATDN2 SOCS1 ULK4 NCOA1 POLR2L ZNF292 RABAC1 ASIP ZBTB20 SMAD3 ITSN1 PCDHA9 EPB41L5 PDE11A EGR2 ABCB9 RPS27 KLHL32 PTPN22 VAMP7 DLAT HYDIN PLAT EMP1 CLEC4E DDOST TENM4 TOMM7 GABARAP GALNT18 DOCK5 GPR65 PACSIN3 TSPAN13 PPIL2 NPAS3 AUTS2 KAZN SH2D2A BRWD3 KIF26A GRIK2 POLA1 PRKAA2 MED12L GP5 PKP4 BCAS3 ESRRG PLXDC2 RAPGEF2 OR8B2 PPM1E ARHGAP24 HOPX CA10 FREM1 TRIAP1 KCNC2 UBTFL1 ESD NOPCHAP1 PHLDB3 IL4R GRM8 FURIN CIAPIN1 GRM3 CHL1 FGF13 PTPRCAP HILPDA UBA52 TENM2 ADAMTSL3 SLC35F4 RPS19 MBOAT2 NFIB SLC8A3 IL7R ACE2 ARHGAP10 EHHADH SOCS3 NKAIN2 RAB3IL1 ATP5PO LUZP2 CRYZL1 FHIT CPS1 UBR3 NRIP1 GREM2 CCNC GAB2 ARHGAP6 UGT1A3 RPL35A SLC2A3 PRKCB IL13 TJP1 DIAPH2 STK39 TIPE2 CCDC27 SNAPC3 ZNF462 INVS UGGT2 FAF2 AAK1 DPYD DCUN1D3 CERS6 SOCS6 FBXO33 NEBL COL25A1 KIAA1328 CPED1 CD160 GPR183 ARAP2 ZC3HAV1 GMDS FAF1 GABRB1 BAZ2B OR6X1 PLSCR5 BANK1 PPFIBP1 A4GNT SCN8A OLA1 STPG2 C1orf54 TMTC3 DNAH11 NPR2 BST2 ZBBX SGPP2 RBFOX2 BTG1 LMNA ZAP70 NSUN3 ERP44 RARA PSTPIP1 RPL37A AFG2A ZNF804B C1orf94 PPP2R2D CFAP57 HIF1A ARFGAP2 HACD1 GLIS3 C19orf81 LIMCH1 C8A STK32A PRKG1 MT-CYB BAAT SPECC1 VWA8 POLR2I PRKCA SDC3 TMEFF1 PDE5A MMP16 MYO3B PTPRS GABRB3 BRINP1 MYF6 FGF12 CPNE3 KYNU TRAM2 PHKA1 HDX PENK EPHA3 CNKSR2 HIPK1 AK5 LRP1 NFYC CARD19 PDE3A CARMIL3 ATRNL1 OPHN1 CADPS2 GNAQ ERH CNN2 SLX4IP ARB2A STXBP6 ACACA MRPS28 DRG1 QTMAN CD38 ROBO1 LDLRAD3 CCDC17 KCNAB2 KIF5B CNTNAP5 IL1RAPL2 FAM135A KCND2 RPL13 MYT1L TMEM232 PCDHA5 L3MBTL4 MKNK1 FGD4 PPAT PIK3R1 IL1B SPTLC3 ARL15 RDH11 SYNE1 B3GALT1 WNK3 ARPC5 BCKDHB GNG11 TNP1 CNTN5 CELF2 CYBA PLCB4 OSBPL3 NTNG1 IBTK ME1 LGR5 NABP1 RPL35 PJA1 MEGF8 LMBRD1 RGS11 SLC12A1 FILIP1L MAGI2 CNTLN GHSR AFF2 LCLAT1 TNFAIP2 POLE CYP4A11 JUN MPDZ HDAC7 IFNAR1 RPL14 DDIT4 SBF2 FABP7 CDH18 VIM MMP12 CACNA1D ACSS3 ANKS1B RAP1GAP2 SPATA16 SLC31A2 NFE2L1 CNTN3 TSPAN32 ASB3 GRK6 RPL36A TTC27 PGR AKAP13 RPS23 CKB YTHDF2 FBXO28 SP140 ADAMTS2 RIPK2 SEMA3A CHCHD10 IFNGR1 KLF8 FRAS1 TNF SALL1 NR4A3 PPM1G PLSCR4 ZNF609 EXOC6B TMSB10 SLC44A1 TRPM3 FOXP1 FYN TRAPPC9 MSI2 SIDT2 CRISPLD1 RPS20 ZNF697 EIF2S1 GRIP1 IPMK CHSY3 CYP4B1 SRBD1 MALRD1 RNF11 UNC79 CCDC7 MAN2A1 PTPRO IQCF5 ARHGAP26 DOK6 BRIP1 CBLB MYSM1 ORM2 IRS2 MCM2 ZNF560 STX6 IRAK1BP1 PDIA4 RPL10 KCNIP1 STAC STAG2 PPP1R1C EPB41L4B MCF2
Column: Table_1.xlsx-overlap_intratumoralAccumulatio-Gene_Symbol
Caption: screens that identified each gene candidate was calculated and the full results appear in **Supplemental Table S1**  Overlap analysis for all gene candidates including percentage of screens identifying the indicated gene of all screens that tested that gene  Click here for additional data file

Paper: PMC10748423
